Source: Rummagene, which extracts columns of genes from supplementary tables. Genes are given as human symbols even where the study used another organism, and not in the table's order.

Genes (5): CYP3A4 CYP1A2 CYP2C19 CYP2D6 CYP2C9
Column: 63_2024_Article_1214.nxml-Tab_1-CYP-Isoenzym

Paper: PMC12594710
